Paper: PMC11772989
Gene lists read by software from the paper's tables and supplementary files (Rummagene). Names were converted to human gene symbols, whatever the organism studied; row order is not kept.

Column: mmc2.xlsx-Feuil2-Unnamed_1; mmc3.xlsx-Feuil2-Unnamed_1
Genes (256): ABCC4 ABHD4 ACKR3 ACLY ACOT12 ADPRH AEN ALOX15B AMACR ANKRD1 ANXA13 ANXA2 ANXA5 APBB1IP ARF4 ARL2BP ARMC9 ATF3 ATP10D ATP6V1E2 BCAT1 BCO1 BICDL1 BMAL1 BTN2A2 C3orf62 CA12 CACNB1 CAPG CCDC69 CCL20 CD24 CD300LB CD300LF CD3D CD52 CD80 CD83 CDHR2 CDKN1A CENPW CEP78 CHI3L1 CIDEC CKS2 COMP CRY1 CTLA4 CXCL1 CXCL6 CXCL8 CXCL9 DCBLD1 DCLRE1B DCUN1D3 DDB2 DEFB1 DHRS9 DNAL1 DNM1L DTD1 DUSP8 E2F3 EDN2 EEF1A2 EFCAB11 EGR3 ENC1 ENDOD1 EOGT EPHA3 EPHB2 FAABTP FABP4 FABP5 FAM13C FAM169A FAP FAS FAT1 FBXO2 FKBP14 FMN1 FMNL1 FPR3 FUT1 GDF15 GLA GLT8D2 GM2A GMPPB GNG5B GPC3 GPC4 GPNMB GSDME GUCA2B H1-5 H2AC14 H2BC11 H2BC14 H3C2 H3C6 H4C8 HAPLN3 HHAT HLA-DMA HMCN1 HS3ST2 HSD17B13 HSP90AA1 HSPA5 HTR7 HYAL3 HYOU1 IL1B IL2RG IQCJ-SCHIP1 ITGA6 ITGAM ITGAV ITGAX ITGB7 ITGBL1 KLHL29 KRT18 KRT23 LAMA3 LAMP3 LAYN LCP1 LEF1 LGALS3 LIN7B LONRF3 LPL LRRC31 LTBP1 LY9 LYPD2 LYZ MACC1 MEX3B MIPEP MMP14 MMP19 MMP9 MORF4L2 MOXD1 MRAS MST1R MTHFD2 NAV3 NBDY NCOR2 NDRG1 NIBAN2 NR4A3 NSDHL OLR1 OR2I1 OXT PADI1 PAQR4 PCSK5 PDGFA PDGFD PDSS1 PDZK1IP1 PEG10 PEPD PER3 PIP4P2 PLA2G7 PLAU PLAUR PLEKHO2 PLIN2 PLP2 PLPP4 PLXNC1 PPARD PPIL1 PRAMEF10 PRAP1 PRSS51 PRUNE1 PTPN13 PTPN7 PXK RAB7B RASEF RASSF3 RCAN1 RGS4 RHOBTB1 RTN1 S100A10 S100A11 SACK1G SCHIP1 SCUBE1 SDCBP2 SEC24A SEC61A1 SEMA3C SEPTIN6 SGCE SLAMF8 SLC12A8 SLC17A5 SLC1A7 SLC29A3 SLC35A2 SLC37A1 SLC6A8 SLFN5 SMYD2 SOX4 SPOCD1 SPP1 SRPX2 STK36 STMN2 STX18 SULF2 TAGAP TAX1BP3 TCEAL1 TES THBD THY1 TM4SF19 TM7SF3 TMEM92 TMSB4X TNFRSF12A TP53I3 TREM2 TRIM22 TRPM2 TSC22D1 TSLIG3A TTC9 TYMS UBD UCHL1 UGT1A9 UHRF1 WDPCP WIPF3 WNT4 YPEL2 ZFAND2A ZMAT3 ZSCAN31
